Paper: PMC6052047
Gene lists read by software from the paper's tables and supplementary files (Rummagene). Names were converted to human gene symbols, whatever the organism studied; row order is not kept.

Column: 41598_2018_Article_29185.nxml--Category
Caption: zebrafish larvae image sequence of dataset 01 in14. Dataset information is presented in Table **3**  Information of datasetsD1D2D3D4D5D6D7D8D9D10D11
Genes (8): C3 C6 C4A C9 C12orf57 C5 C7 C2

Column: 41598_2018_Article_29185.nxml--Dataset
Caption: zebrafish larvae image sequence of dataset 01 in14. Dataset information is presented in Table **3**  Information of datasetsD1D2D3D4D5D6D7D8D9D10D11
Genes (6): ACKR2 MAB21L3 UBA7 DIO3 DIO2 CENPX
